Paper: PMC5195853
Source: Rummagene, which extracts columns of genes from supplementary tables. Genes are given as human symbols even where the study used another organism, and not in the table's order.

Column: v1.xml-Table_2-Gene_Symbol
Genes (70): LDLR, FNIP2, WWTR1, TCP1, CRK, ITPKC, DDX28, SLC25A28, LDHA, TUBB2A, PSME3, FYTTD1, MAK16, DCUN1D3, GADD45A, KPNA4, PIM1, SOX17, RCHY1, PSMG1, FOXC1, SLC25A25, BPNT2, NOCT, TAF5L, SLC41A1, SERPINE1, RASGRF1, TRMT10C, FAM107A, LHX1, UBE2W, PIGW, ACSL3, EIF4H, RHOU, AEN, KIAA0040, ZNF672, ZPR1, PSMD14, PTX3, PER2, GCLM, STRAP, HAUS2, CDV3, RRAGC, TLNRD1, AVPR1A, NOP16, YES1, RPUSD4, SYT3, EID2, AKAP12, USP38, MT2A, ELL2, NXT1, CTPS1, DIS3, MT1M, TUSC1, SOCS2, BYSL, BMP2, LTK, PSMD13, YRDC

Column: v1.xml-Table_3-Gene_symbol
Genes (50): NR2C2, SLCO2B1, ZNF225, C2CD5, ZMIZ1, RASSF9, CTC1, RSPO1, ZNF521, WDR91, MGARP, CLDN15, GIMAP7, NPC2, RYR1, LRCH3, NTNG1, MAF, CAPRIN2, PKD1L3, FANCF, STAB1, ZNF730, MMP24, ZKSCAN3, CCDC141, NBPF1, ASB6, CKAP2, FLRT3, MS4A14, TULP3, SASS6, NRROS, DNMT3A, GAL3ST2, CALHM2, UBA7, BICDL1, ITFG2, LRP2, PPIL2, ITLN2, GDPD1, ZNF875, TGM1, KANSL1, SLC28A3, TBX19, PAN2
